Paper: PMC3465501
Gene lists read by software from the paper's tables and supplementary files (Rummagene). Names were converted to human gene symbols, whatever the organism studied; row order is not kept.

Column: v1.xml-Table_1-Residue
Genes (5): CX3CR1, HTR1E, RBM5, RPL36, UBA52
